Paper: PMC5896562 (part 38 of 67)
Gene lists read by software from the paper's tables and supplementary files (Rummagene). Names were converted to human gene symbols, whatever the organism studied; row order is not kept.

Column: NIHMS882515-supplement-Supp_Table_4.xlsx-GSEA_Genesets_Analyzed-NDUFB3
Caption: to annotate differentially enriched biological pathways (Fig. 2b, c, Extended Data Fig. 4, and **Supplementary Table 4a–f**)
Genes (865): A2M, ABCB7, ABCB8, ABCC4, ABCD3, ACAT2, ACP1, ACP5, ACSL1, ACTR3, ADAM10, ADCY7, ADIPOR1, ADIPOR2, ADRB2, AFAP1L2, AFF4, AGFG1, AGK, AGPAT4, AIFM1, AIMP2, AKAP8, AKR1A1, AKR7A3, AKT1S1, ALCAM, ALDH18A1, ALDOA, ALDOC, AMD1, ANGPTL4, ANKH, ANXA2, ANXA4, ANXA5, AP1S2, AP3D1, APAF1, APBB1, APEH, APLP1, APOE, APP, ARHGDIA, ARHGEF10, ARHGEF16, ARID1A, ARL2BP, ASB1, ASNS, ATG10, ATG4B, ATP2A1, ATP5F1D, ATP6V1B1, ATP6V1B2, ATP6V1C1, AURKB, AVPI1, BACH1, BARD1, BCKDHB, BHLHE40, BICC1, BICRAL, BIRC3, BIRC5, BLOC1S1, BMP2K, BPNT1, BRME1, BRSK2, BST2, BTF3, BTG1, BTG3, BTRC, C11orf58, C21orf91, CA13, CACNA2D1, CACNB2, CALD1, CALM2, CALML4, CAMK1, CAMKK2, CAPG, CAPZB, CARD19, CASC3, CASP10, CASP9, CAV2, CAVIN1, CBR1, CBX5, CCDC149, CCDC186, CCDC28A, CCDC28B, CCL18, CCNB1, CCND3, CCNE2, CCNG1, CCNG2, CCNI, CCT6B, CD320, CD9, CDAN1, CDC25C, CDC6, CDH1, CDH11, CDK1, CDK4, CDK5R1, CDKL5, CDKN3, CEBPD, CEBPG, CENPF, CERT1, CFLAR, CHAF1A, CHD4, CHD8, CHEK1, CHI3L2, CHRM3, CHST2, CIC, CISD1, CIT, CKAP4, CKS1B, CLIC1, CLIC4, CLK1, CLP1, CLPB, CLPTM1, CLTA, CLTB, CNTNAP3B, COBLL1, COG3, COG6, COL18A1, COL2A1, COPB2, CPD, CPM, CPOX, CPT1B, CRACR2B, CRIM1, CRIP1, CSNK1A1L, CSNK2A1, CSNK2A2, CSNK2B, CSRNP1, CSRP1, CTDP1, CTNNA1, CUX1, CXCR4, CYB5A, CYBRD1, DAAM2, DAB2, DCAF11, DCP1A, DDI2, DDT, DDX41, DDX49, DEAF1, DEGS1, DEK, DENND4B, DFFA, DGKD, DHCR24, DHX30, DICER1, DIPK1C, DIS3, DKC1, DLGAP5, DMD, DMRT2, DNAJA1, DNAJB11, DNAJB4, DNAJC1, DNAJC19, DNAJC4, DNALI1, DNMT3A, DNTTIP2, DOCK9, DOK1, DOK5, DOP1A, DPM1, DPM3, DPY30, DPYSL5, DRAM2, DSG2, DUS2, DUSP22, DUSP3, DUSP6, DYRK1B, DYRK3, E2F5, EDA2R, EEA1, EFHD2, EFNA3, EGR1, EIF2AK3, EIF2S1, EIF2S2, EIF4A3, EIF4B, EIF5B, EMILIN3, EMP2, EMP3, ENG, ENOX2, ENPP1, EPHA3, EPS15L1, ERAL1, ERBB2, ERCC2, ERCC6, ERGIC3, ERN1, ESPL1, ESRP1, ETNK1, ETV3, ETV5, ETV6, EVI2A, EVL, EXO1, FAAP100, FADS1, FAM20B, FAM3A, FAM81A, FAM89A, FANCF, FBXO25, FBXO3, FBXO6, FCGR2A, FGF11, FGF7, FGFR1, FGFR4, FIG4, FNIP1, FOSL1, FOXD3, FURIN, FZD7, GABARAPL1, GADD45A, GAK, GALK1, GAPDH, GART, GAS7, GDF10, GDI1, GINM1, GINS1, GLG1, GLRX, GLUD1, GM2A, GNPNAT1, GOLGB1, GPNMB, GPR19, GPR37, GPX3, GRB10, GSK3B, GSTM3, GTF2E1, GTF3C4, GTSE1, GUSB, H1-0, H2AZ1, H2BC11, H2BC12, H3C2, HACE1, HDAC1, HDAC2, HEATR5B, HESX1, HEXA, HEXIM1, HIPK1, HIVEP1, HMGB2, HMGB3, HMGCS1, HMGN3, HMOX1, HNRNPA1, HNRNPA2B1, HNRNPR, HOMER1, HOMER2, HOXA10, HOXD13, HOXD9, HP1BP3, HS6ST2, HSD17B11, HSPA12A, HSPA2, HSPA4, HSPA8, HSPB1, HSPD1, ICAM1, IDH3A, IFI6, IFIT1, IFITM1, IFNGR2, IFT20, IGF2BP2, IGFBP4, IL13RA1, IL7R, ILF2, IMMT, IMPA1, INTS10, INTS6, IRF3, ITGAV, ITGB1, ITPR1, JMJD1C, JUN, KHNYN, KHSRP, KIF11, KLF9, KLHL20, KNSTRN, KPNA3, LAMB1, LAMB2, LAPTM4B, LARP7, LBR, LCAT, LDLR, LEPROT, LHPP, LIMK2, LMAN2L, LMBR1, LOXL2, LPL, LRP4, LRRC8B, LRRFIP1, LTBP3, LTBR, MAD1L1, MAFF, MAN2A2, MAN2B2, MANBA, MAP1B, MAP2K7, MAP3K10, MAP3K11, MAP3K20, MAPK1IP1L, MAPK3, MAPK8, MAPK8IP1, MAPKAPK3, MAPRE3, MAT2B, MBD4, MBP, MCM4, MCM6, MED1, MED24, MED7, MELK, MEST, MFHAS1, MGLL, MIS12, MIS18BP1, MKNK1, MKNK2, MLST8, MNAT1, MPP1, MPZL1, MRI1, MRPL12, MRPL13, MRPL38, MRPL48, MRPS14, MRPS2, MRPS7, MSMO1, MT1A, MT2A, MTCL1, MTERF1, MTMR7, MTOR, MUL1, MXD3, MYBL1, MYL5, MYO18A, MYO19, MYO5B, MYO6, MZT1, N4BP2, NAPA, NASP, NBPF1, NCAPH2, NDUFA13, NDUFB5, NDUFS3, NDUFS5, NDUFS8, NECAB3, NEDD4L, NEK2, NES, NETO2, NF1, NFIB, NFS1, NHP2, NIBAN1, NID1, NKIRAS2, NME1, NMI, NMT2, NOA1, NOL11, NPL, NQO1, NQO2, NR1D2, NR1H2, NR4A3, NRGN, NSD1, NSRP1, NT5C3A, NTHL1, NTS, NUCB1, NUFIP1, NUP85, NUP93, NUP98, NUSAP1, OAF, OCIAD2, OGT, OPRD1, OTULINL, OXSR1, PA2G4, PAFAH1B1, PAIP2B, PALLD, PARD3, PAWR, PAX8, PBK, PBLD, PCDH20, PCLO, PCNX2, PDCD5, PDE4C, PDGFA, PDGFRA, PDGFRL, PDIA6, PDK1, PDS5B, PEG10, PEX3, PGD, PGK1, PHF3, PHF5A, PHKA2, PHKG2, PIAS1, PIAS2, PICALM, PIK3AP1, PIK3CD, PIK3R4, PIM1, PIN1, PITPNC1, PITRM1, PKM, PKMYT1, PLCE1, PLCL1, PLEKHA4, PLOD1, PLP1, PLPP1, PLPP3, PMM1, PMP22, PMPCB, POLR2M, POLR3K, POP7, POU4F1, PPIB, PPIH, PPP1R15A, PPP1R16B, PPP2CA, PPP2R1B, PPP2R5A, PPP5C, PPRC1, PPTC7, PQBP1, PRC1, PRDX1, PREP, PREX1, PRKD3, PRMT2, PRP4K, PSIP1, PSMA3, PSMB1, PSMB4, PSMC2, PSMC4, PSMD13, PSMD2, PSMD4, PSMD5, PSPC1, PTP4A2, PTP4A3, PTPA, PTPN12, PTPN13, PUF60, RAB11FIP2, RAB31, RAB4A, RAB5B, RACGAP1, RAD18, RAD50, RAE1, RARS1, RASGRP3, RBBP8, RBM34, RBM39, RBM6, RBMS1, RBPJ, RBPMS, RDX, REEP3, REL, REPS2, RGS5, RHBDF1, RHBDF2, RHOA, RIBC2, RIMS2, RIPK2, RIPK4, RNASEH2A, RNASET2, RND1, RNF11, RNF138, RNF2, RNF213, RP2, RPA1, RPE, RPGR, RPL12, RPL22, RPL23, RPL26L1, RPL35, RPL36, RPL39, RPS13, RPS15, RPS19, RPS6KA1, RRAGD, RRAS, RRM1, RUMY4, RUVBL1, S100A4, S100A6, SAFB2, SAT1, SAXO6, SC5D, SCARB2, SDHC, SEC23B, SEC61B, SEC63, SEH1L, SEMA4F, SERBP1, SERF2, SERP2, SERPINE2, SESN3, SET, SFRP1, SGK1, SHB, SHISA5, SHISAL1, SIRT5, SIX1, SKIC8, SLC12A4, SLC12A9, SLC1A4, SLC20A1, SLC25A11, SLC25A28, SLC25A37, SLC25A51, SLC27A1, SLC27A2, SLC2A1, SLC35G1, SLC39A8, SLC40A1, SLC44A2, SLC52A2, SLC5A3, SLC66A3, SMARCAL1, SMARCE1, SMC2, SMPD4, SMPDL3B, SMS, SNAP23, SNAP29, SNAPC3, SNRNP200, SNRPA, SNRPD3, SNRPE, SNX12, SOD1, SPAG5, SPATA2L, SPRED1, SPRTN, SPRYD7, SREBF1, SREBF2, SRGN, SRRT, SRSF11, SRSF4, SRSF6, SRXN1, SSH1, SSR3, ST3GAL6, STAT1, STK17B, STK39, STMN1, STOM, STT3B, STX3, STX4, STX7, SUCLG1, SUGP1, SUMO1, SUN2, SVIL, SYNE2, TACC2, TACC3, TAF1, TAMM41, TBC1D12, TBC1D13, TBCD, TBL1X, TBP, TCF19, TENT2, TERT, TFB2M, TFDP1, TFIP11, TGFBR1, TGOLN2, THAP6, TIAL1, TIMP1, TIMP3, TK1, TLK1, TLR2, TM4SF1, TMEM106C, TMEM11, TMEM129, TMEM184B, TMEM220, TMEM230, TMEM248, TMEM256, TMEM87A, TMPO, TNFRSF21, TNFSF13, TNRC6A, TOMM22, TOPBP1, TP53, TP53I3, TP53RK, TPM1, TPST1, TPX2, TRAPPC6A, TRAT1, TRIB1, TRIB2, TRIM13, TRIM2, TRIM22, TRIM24, TRIM27, TRIOBP, TRIP13, TSC22D3, TSKU, TSLIG3A, TSPO, TST, TUBA1C, TUBA4A, TUBB, TUBB2A, TUBB2B, TUSC3, TWF2, TXN2, TXNL1, TYRP1, UBE2S, UBL5, UBR5, UBTD2, UCP2, UGCG, UGDH, UGP2, UMPS, UQCRB, UQCRC2, UQCRH, USP18, USP36, VAMP1, VAMP8, VBP1, VCL, VGLL4, VMA21, VPS37A, VPS37B, WASF1, WASHC2C, WDR26, WDR90, WFDC2, WIPF2, WSB2, WWC2, XIAP, XPC, XPNPEP1, XPO1, XRCC5, YIF1A, YWHAH, ZFP36L2, ZFTRAF1, ZNF141, ZNF174, ZNF175, ZNF180, ZNF217, ZNF263, ZNF281, ZNF398, ZNF419, ZNF493, ZNF532, ZNF536, ZNF598, ZNF652, ZNF711, ZNF83, ZSWIM8, ZWILCH

Column: NIHMS882515-supplement-Supp_Table_4.xlsx-GSEA_Genesets_Analyzed-AIFM1
Caption: to annotate differentially enriched biological pathways (Fig. 2b, c, Extended Data Fig. 4, and **Supplementary Table 4a–f**)
Genes (868): ABAT, ABCC1, ABI2, ACAT1, ACAT2, ACKR3, ACLY, ACO2, ACSL4, ACTN1, ACTN4, ACYP2, ADA2, ADAM12, ADAP1, ADD3, ADI1, ADK, ADM, ADRM1, AGRN, AHI1, AK4, AKAP9, AKIP1, AKT1S1, ALDH6A1, ALG14, AMOTL1, AMOTL2, ANG, ANGEL1, ANGPTL4, ANK3, ANKH, ANKRD36, ANKRD46, ANP32A, ANXA4, ANXA5, AP1G2, AP1M1, AP1S2, APBB2, APLF, APLP2, APOBEC3B, ARCN1, ARFGAP3, ARG2, ARHGAP26, ARHGAP4, ARHGAP5, ARHGDIA, ARHGEF12, ARL5A, ARPC1B, ARSA, ASB1, ASF1B, ASH1L, ASNS, ATP1A1, ATP5F1A, ATP5PF, ATP6V0A2, ATXN1, ATXN7L1, AVPI1, AZI2, B2M, B3GALNT2, B3GNT2, B4GALT5, BACC1, BAG3, BAIAP2, BAZ1A, BCAT1, BCL10, BCL2L1, BCR, BICD1, BIRC2, BMAL1, BNIP2, BOD1, BOP1, BRIP1, BRMS1, BTG1, BTG2, BUB3, C6orf89, CA12, CA2, CA9, CABLES1, CACTIN, CACYBP, CALD1, CALML4, CANT1, CANX, CAPG, CASP3, CAVIN1, CBR4, CBS, CBX5, CBX6, CCDC57, CCNE1, CCNE2, CCNG1, CD151, CD22, CD2AP, CD70, CD81, CDC20, CDH13, CDK1, CDK13, CDK17, CDK2, CDK4, CDK6, CDK8, CDKN1B, CEBPD, CENPI, CENPN, CETN3, CHAC1, CHD1, CHEK2, CHPT1, CHTOP, CHUK, CIRSR, CKB, CKMT2, CKS2, CLDN7, CLOCK, CLTB, CNOT3, CNPPD1, COBL, COG2, COG7, COL18A1, COL19A1, COL2A1, COL3A1, COMMD10, CORO2A, COX10, COX11, COXFA4L2, CPM, CREBBP, CRTC3, CSAD, CSNK1E, CSNK2A1, CSRP2, CSTB, CSTF2, CTBP2, CTHRC1, CTNNA1, CTSL, CUL7, CX3CL1, CYP51A1, DAB2, DBF4, DBI, DBN1, DCLRE1C, DCP1A, DDR2, DDX23, DERL2, DGKA, DHFR, DHRS7, DIDO1, DKC1, DLG1, DLG4, DMC1, DNAAF10, DNAJA1, DNAJA4, DNM1, DNM3, DOP1A, DPYD, DPYSL3, DSC2, DTL, DUSP1, DUSP12, DUSP2, DUT, DYNC1I2, DYRK2, E2F6, E2F8, E4F1, EBP, ECD, ECM1, EDF1, EEIG1, EFNB2, EFTUD2, EGLN1, EGR2, EHF, EHHADH, EIF3C, EIF3E, EIF4A3, EIF4E2, EIF5A, ELFN2, ELL, ELMO1, ELOVL4, EMC9, ENO1, EPHA2, EPOP, ERCC3, ERN1, ETFDH, EZH2, F3, FADS3, FAHD2A, FAM107B, FAM131A, FAM133A, FAM20C, FAM76B, FANCL, FBN2, FBXO4, FBXW11, FERMT2, FGD4, FGF11, FGF12, FGFR1, FGFR2, FGFR3, FGFRL1, FHL1, FHL2, FKBP1B, FKBP5, FN1, FOS, FOXD3, FOXN3, FRMD8, FST, FUCA1, FUT4, FXYD3, FZD1, G3BP1, G3BP2, GAB1, GADD45B, GALK1, GALNT11, GAMT, GATAD2A, GATM, GBE1, GDPD1, GFPT2, GINS1, GLB1, GLOD4, GMDS, GNAL, GNAO1, GNL3, GOSR2, GPC1, GPD1, GPRASP1, GPS2, GRHPR, GRK5, GSDME, GSK3B, GSTA1, GSTA4, GSTM3, GSTM4, GSTZ1, GTF2B, GTF2E2, GTF2H1, GUK1, GYPC, H1-10, H2AC6, H2BC5, HAS2, HASPIN, HBD, HCLS1, HDAC5, HERC5, HGSNAT, HJURP, HMGN3, HMGN5, HMMR, HNRNPA0, HOXD8, HPRT1, HSPA9, ICAM1, ID1, ID2, IDH3G, IER5, IFI30, IFIT1, IFITM1, IFITM3, IGF2BP3, IGFBP2, IGFBP5, IL12A, IL6ST, ILF3, IMP4, IMPA2, IMPDH2, INHA, INPP5K, INSR, IQCH, IQGAP3, IRAK2, IRF7, IRS2, ISCA1, ITGA1, ITGB3, ITGB8, ITGBL1, JAG1, JAK1, JPT1, JRK, JUN, JUP, KANK2, KCNC4, KCNJ8, KCTD17, KDM4B, KIF11, KIF14, KIF18B, KIF2C, KIF3C, KIF4A, KIT, KLF6, KLHL21, KLHL3, KPNA5, LAMA3, LAMB2, LAMP1, LARGE1, LARP1, LETM1, LGALS1, LGALS8, LGMN, LIMD1, LIPT1, LMNB1, LONP2, LPP, LPXN, LRP1, LRRC8C, LRRK2, LSM2, LYPLA2, LYRM1, MACROD1, MAF, MANF, MAP1LC3B, MAP2K3, MAP2K4, MAP3K11, MAP3K20, MARCKS, MARK2, MARS2, MCL1, MCM6, MCM7, MDN1, MEF2C, MFAP1, MFSD6, MICALL2, MIER2, MIGA2, MKI67, MKKS, MKNK1, MKRN3, MLF1, MLLT10, MLLT6, MLXIP, MNMIP1, MPP1, MPP2, MPZL1, MRPL16, MRPL51, MRPS14, MRPS2, MRTFB, MSH3, MT1A, MT1F, MT1X, MTAP, MTF2, MTHFD2, MTMR4, MVD, MXD1, MYB, MYC, MYCL, MYD88, MYO1C, MYO5C, MYO6, NAB1, NACA, NACC2, NADK, NAGPA, NAPG, NAPRT, NBPF10, NCAPH, NCBP1, NCK2, NCOA5, NCOR1, NCSTN, NDRG1, NDUFAB1, NDUFB5, NDUFB6, NDUFS1, NDUFS2, NDUFV3, NEK4, NEK6, NEMF, NFE2L3, NFS1, NIT1, NME3, NNT, NOD2, NOTCH1, NOTCH4, NQO1, NQO2, NR3C1, NRDC, NSD1, NT5E, NTN1, NUCKS1, NUCLEOLIN, NUDT21, NUDT6, NUFIP1, NUP214, NUP58, NUSAP1, OAS3, OCEL1, OCIAD1, OIP5, OLFML2A, OPRD1, OSBPL6, PAFAH1B3, PAICS, PAK2, PAK3, PALLD, PARD3, PAWR, PBK, PBX1, PCDH20, PCGF1, PCM1, PCOLCE, PCOLCE2, PDCD4, PDCD7, PDE6D, PDE7A, PDHB, PDK1, PDLIM5, PDPK1, PDS5B, PDXK, PELI3, PERP, PFDN4, PFN1, PGCKA1, PGF, PHKB, PHLDA2, PI4K2A, PI4KA, PICK1, PIK3AP1, PIK3R1, PITPNC1, PKP4, PLA2G15, PLEKHA4, PLEKHO1, PLOD2, PLPP3, PLSCR1, PML, PMS1, PNRC1, POLG, POP5, POSTN, PPARA, PPIC, PPIF, PPIG, PPP1R15A, PPP2R5D, PPP2R5E, PPP3CC, PREX1, PRIM2, PRKCD, PRKD2, PROSER2, PRPF31, PRRC2C, PSEN1, PSMB2, PSMB5, PSMC3, PSMC5, PSMD3, PSMD5, PSMD7, PSME3, PSMF1, PTGES3, PTGR1, PTK2, PTMA, PTP4A3, PTPN1, PTPRD, PTTG1, PYGB, R3HDM1, RAB1A, RAB30, RAB5B, RAB8B, RABGGTB, RAD21, RAE1, RALB, RALGAPA2, RAPGEF6, RASA1, RASGRP1, RASGRP3, RBBP8, RBM4, RBP7, RDH13, REV3L, RFC2, RFC4, RFX2, RFXANK, RGS16, RHOB, RHOF, RHOQ, RICTOR, RMC1, RNASEH2A, RNF11, RNF135, RNF141, RNF19A, RPA2, RPL14, RPP40, RPS12, RPS15A, RPS20, RPS6KA3, RPS6KA4, RRAGD, RTCA, RTF1, RTKN, RUVBL1, S100A10, S100A11, S100A4, S100A6, SAFB, SAMM50, SAP30BP, SC5D, SCAF11, SCARA3, SCHIP1, SCML2, SCPEP1, SCUBE3, SDCBP, SDHA, SDHD, SEC23IP, SEC24D, SELENOH, SELENOP, SELENOS, SEMA3E, SESN2, SET, SF3B4, SFPQ, SGPL1, SH3BP4, SHC1, SHMT1, SHPK, SIK1, SIPA1, SIRPA, SIRT4, SLAIN1, SLC10A3, SLC12A2, SLC12A9, SLC16A2, SLC16A4, SLC16A9, SLC1A5, SLC25A37, SLC25A4, SLC26A2, SLC27A5, SLC35A1, SLC45A4, SLC48A1, SLC4A2, SLC61A1, SLC7A1, SLC7A8, SLC8B1, SLC9A1, SLIT2, SLMAP, SLU7, SMARCE1, SMC4, SMCO4, SMG7, SMTN, SNAPC4, SNN, SNRPA1, SNRPB, SNRPD1, SNTA1, SNTB2, SOAT1, SOCS2, SOD1, SOD2, SORBS3, SOX4, SP3, SPECC1, SPRY2, SPTBN1, SPTBN2, SPTLC2, SQSTM1, SRI, SRPK3, SRRT, SRSF11, SRSF9, SSH2, SSR1, SSR4, ST3GAL3, ST6GALNAC4, ST8SIA5, STAG1, STAT1, STAT6, STC1, STIM1, STK17A, STK25, STK3, STMN1, STT3B, STX5, SULT1A1, SUPT4H1, SYNCRIP, SYNGR2, TACC1, TACC3, TAF10, TAF13, TAF1C, TANK, TARBP2, TBC1D2, TBC1D9, TBCC, TBCEL, TCEA1, TCF12, TCIRG1, TCTA, TDP2, TELO2, TET2, TGFB1I1, TGIF1, TIMM23, TIMM44, TIMM8B, TIMP3, TINF2, TJP1, TLE1, TLE2, TLN1, TLR2, TMEM109, TMEM123, TMEM154, TMEM201, TMPO, TNFRSF19, TNFRSF1A, TNFSF12, TNS3, TOP2A, TOPBP1, TPM1, TPM3, TPRKB, TRAF3, TRAF6, TRAK2, TRIM23, TRIM28, TRIM38, TRIP10, TSEN34, TSGA10, TTPAL, TXN, TXN2, TYRP1, UBC, UBE2D2, UBE2D3, UBE2E2, UBE2K, UCK2, UCP3, UPF2, UQCR10, UQCRC1, UQCRFS1, UROD, USP4, USP45, UTP18, VARS1, VLDLR, VPS13A, VWA5A, VWF, WDFY2, WNK1, WSB2, WWTR1, XIAP, XPA, YAF2, YBX1, YDJC, YES1, YLPM1, YME1L1, YWHAZ, YY1, ZC3H7B, ZEB1, ZFAND6, ZIC1, ZMPSTE24, ZMYM1, ZMYM2, ZMYND11, ZNF143, ZNF148, ZNF174, ZNF35, ZNF367, ZNF441, ZNF45, ZNF510, ZNF532, ZNF619, ZWINT, ZZEF1

Column: NIHMS882515-supplement-Supp_Table_4.xlsx-GSEA_Genesets_Analyzed-ABCB6
Caption: to annotate differentially enriched biological pathways (Fig. 2b, c, Extended Data Fig. 4, and **Supplementary Table 4a–f**)
Genes (865): AARS1, AASS, ABAT, ABCC4, ABCC5, ABHD10, ABHD17C, ABI1, ACER3, ACSM3, ACSS1, ACTB, ACTG2, ACTL8, ACTN4, ACVR1, ACY1, ADA, ADAM10, ADAM17, ADAMTSL3, ADCY3, ADK, ADORA2A, AEBP2, AFDN, AGTPBP1, AIG1, AKAP1, AKAP6, AKR1A1, AKR7A2, AKT1, ALAS1, ALCAM, ALDH3B1, ALDH6A1, ALG3, ANGPTL4, ANXA11, ANXA4, AP1M1, APEX1, APH1A, APIP, APLP2, APOBEC3F, APPL2, ARAF, ARHGAP1, ARHGAP5, ARHGEF3, ARID2, ARIH1, ARL3, ARL4A, ARL5B, ARL6IP1, ARMC8, ARMCX3, ARPC5L, ARRDC3, ASPA, ASPH, ASS1, ATAD2B, ATF3, ATG101, ATG5, ATP11A, ATP1B1, ATP2B1, ATP2C1, ATP5F1A, ATP5F1C, ATP6AP1, ATP6V0A4, ATP6V0D1, ATP8A1, ATP8B1, AVL9, AZGP1, AZI2, B4GALT1, B4GALT3, BAALC, BBIP1, BCAR1, BCL10, BCL2L1, BCL6, BHLHE40, BHLHE41, BIRC2, BIRC3, BLTP1, BMAL2, BMP1, BMP2, BNIP1, BPGM, BRD1, BTG2, BTRC, BUB3, BUD23, BUD31, C1R, C1orf54, C5, C5orf34, CALM2, CAP1, CAPG, CAPN3, CAPNS1, CAVIN1, CBY1, CCDC6, CCN1, CCN2, CCNA2, CCNB2, CCND1, CCNG1, CCT6B, CD200, CD302, CDC16, CDC25B, CDC42, CDC6, CDH1, CDH13, CDK1, CDK20, CDKN1A, CDKN2C, CDKN2D, CDKN3, CEBPB, CENPA, CEP170B, CEP55, CFLAR, CHN1, CHN2, CHRNA5, CIB1, CIT, CKS1B, CLIP1, CLK1, CLN3, CLN5, CLOCK, CLTC, CNIH3, CNOT8, COL15A1, COL4A5, COL8A2, COMMD6, COPS7A, CORO1C, COTL1, COX11, COX5A, CPNE1, CPOX, CREM, CRYAB, CSNK1E, CSRP1, CTH, CTSO, CUL1, CUL4A, CUX1, CYB5B, CYB5R2, CYFIP2, CYLD, CYTH1, DAAM1, DCAF12, DCAF7, DCK, DCUN1D5, DDAH1, DEGS1, DEK, DENND3, DERL1, DGKI, DHPS, DHX38, DHX40, DIABLO, DIP2B, DIXDC1, DKK3, DND1, DNER, DOCK1, DST, DSTYK, DUSP1, DUSP12, EBF4, EBP, ECH1, EDEM1, EFCAB11, EGLN1, EHF, EIF2AK2, EIF2AK4, EIF2B1, EIF4A3, EIF4EBP1, ELK3, ELL3, ELOC, ELOVL6, EMC1, EMP1, EMP2, ENO1, ENO2, ENO3, ENOX2, ENPP1, ENSA, EPB41L4B, EPHB2, EPRS1, ERCC1, ERCC3, ERCC4, ERCC6, ERI2, ERN1, ERP44, ESPL1, ESPN, ETF1, ETFA, ETFB, ETHE1, EXOC5, EXT1, EZH2, FA2H, FAF1, FAM131B, FAT1, FCRLA, FEM1B, FEN1, FER, FEZ1, FGF13, FGFR4, FKTN, FLNA, FOSL2, FOXO1, FOXO4, FRMD4A, FSCN1, FSD1, FSTL3, FUCA1, FXN, FYB1, FZD4, GAB1, GALE, GALNT2, GAREM1, GARRE1, GAS6, GATB, GBA2, GCAT, GCNT1, GDNF, GFM1, GINS1, GJC1, GLA, GLCCI1, GLCE, GLI4, GLRX3, GLUD2, GMFB, GNA13, GNB1, GOLM1, GPBP1, GPC3, GPD2, GPR108, GPR160, GPSM1, GPX1, GRAMD4, GREB1, GRK3, GRTP1, GSAP, GSN, GSTZ1, GTF2B, H1-4, H2BC11, H2BC3, H4C8, HDAC4, HDAC8, HELLS, HEXA, HEY1, HIGD1A, HINFP, HIPK3, HIVEP3, HJURP, HLA-B, HLA-C, HMGCR, HMSD, HPRT1, HS6ST2, HSD17B14, HSD3B7, HSPA2, HSPA9, HTRA2, HUWE1, ICE2, IFI30, IFIT3, IFITM3, IFNGR1, IFNGR2, IFRD1, IGFBP4, IGFBP7, IK, IKBKE, IKBKG, IL16, IL17RA, IL20RA, IL27RA, IL6R, ILF3, IMP3, INCENP, IP6K2, IRAK1, ITGA2, ITGB5, ITPR3, JMJD4, JUN, KAT2A, KAT5, KATNB1, KCNJ10, KCNK1, KCNK5, KCNQ5, KIF15, KIF2C, KIFC1, KIN, KIT, KLC2, KLF10, KLF3, KMT2C, KPNA4, KRCC1, LAMB1, LARGE1, LARP4B, LARP6, LGALS8, LGMN, LIN7A, LPIN1, LPXN, LRRC59, LSR, LYAR, MAFF, MAGI1, MAGT1, MAL, MAOA, MAP1B, MAP3K13, MAP4K3, MAPK12, MAPK6, MAPKAPK2, MAPRE1, MARCKS, MAT2B, MBD4, MCF2L, MCL1, MCM10, MCM4, MCM6, MECP2, MED1, MED22, MED30, MEGF10, MFAP3L, MFN2, MGAT4A, MGP, MICALL1, MICB, MINDY2, MIPEP, MLLT1, MNAT1, MOGS, MORC2, MPHOSPH8, MR1, MRE11, MRPL1, MRPL11, MRPL41, MRPS12, MRPS27, MRTFB, MSH2, MT1E, MT1M, MTHFD1, MTM1, MVK, MYBL2, MYL6, MZT2B, NAE1, NAGPA, NAPRT, NASP, NATD1, NCAPG2, NCBP2, NCDN, NCOA4, NDOR1, NDUFA3, NDUFA6, NDUFA9, NDUFB4, NEIL3, NES, NFE2L2, NFS1, NID1, NOD1, NPNT, NSD1, NT5DC3, NUBP2, NUP153, NUP214, NUP50, NUSAP1, OAF, OGG1, OGT, OR3A1, ORC5, OTUD4, OXA1L, PA2G4, PALM, PARD3, PCDH1, PCDH17, PCLAF, PCLO, PCMTD2, PCNP, PCOLCE2, PDCD2, PDE3B, PDE8A, PDGFA, PDGFD, PDLIM5, PDS5B, PDXK, PEG10, PER3, PFDN6, PFN2, PGAP6, PGD, PGM2, PGM3, PHB1, PHKG2, PHLDA1, PHLPP1, PI4KB, PIAS1, PIK3R1, PIK3R2, PIM1, PITPNA, PKD2, PKMYT1, PKNOX1, PLCB4, PLCE1, PLCG1, PLD1, PLEKHH1, PLIN3, PLK2, PLPP1, PLXNA1, PMEPA1, PMP22, PMPCA, PNP, PNPLA2, PNPO, PNRC1, POLA2, POLQ, POLR2K, POLR3D, POM121, POP4, POT1, POU2F1, PPAT, PPIF, PPP2CB, PPP2R5D, PPP3R1, PRDX2, PRDX3, PRICKLE1, PRKACA, PRKACB, PRKD3, PROS1, PRP4K, PRPF4, PRSS23, PSMB3, PSMB6, PSMC4, PSMC6, PSMD14, PSMD4, PSMD7, PSMD8, PSMF1, PTK2B, PTN, PTOV1, PTPN1, PTPN14, PTPRJ, PURA, PYGB, PYGL, QPRT, RAB35, RAB3IL1, RABGGTA, RABIF, RAC3, RAD17, RAD21, RAD51, RAD51D, RAF1, RALA, RALBP1, RANBP1, RANBP2, RAPGEF1, RARA, RARRES2, RASA1, RASSF3, RB1, RBBP4, RBBP7, RBBP8, RBFOX2, RBM39, RBM7, RBMS3, RBMX, RBMXL1, RCN1, RCN3, RDX, RECK, RELA, RFK, RGS2, RHOA, RHOG, RIC8A, RIN2, RINT1, RLIG1, RMC1, RNASEL, RNASET2, RNMT, ROCK1, RPA3, RPAIN, RPL10A, RPL14, RPL23, RPL3, RPL4, RPP30, RPP40, RPS11, RPS16, RPS21, RPS27A, RPS6KA3, RPS6KA4, RPS6KB1, RSL1D1, RSRC2, RUNX1, RXYLT1, S100A11, S100A4, S100A6, SAMD10, SAP30BP, SAP30L, SART3, SCD, SCHIP1, SCN1B, SCO1, SDC1, SEC13, SEC61A1, SEC61B, SEC62, SELENOM, SELENOS, SEMA3A, SENP7, SEPHS1, SEPSECS, SERF2, SERPINE2, SERPINF1, SERPINI1, SET, SETD5, SFI1, SGK1, SH3BGR, SH3KBP1, SHC2, SHMT2, SHROOM2, SHTN1, SIK3, SIRPA, SIRT5, SKIC8, SKP2, SLBP, SLC16A2, SLC1A1, SLC1A4, SLC25A1, SLC25A37, SLC27A4, SLC46A3, SLC4A3, SLC7A1, SLF2, SMAD3, SMARCA2, SMARCB1, SMARCD1, SMARCD2, SMG7, SMIM8, SMOC2, SMUG1, SNAI1, SNAPC1, SNAPC3, SNRK, SNRPA, SNRPB, SNRPD2, SNX7, SOCS2, SOD1, SON, SORBS3, SOS1, SP4, SPAG4, SPAG5, SPAG9, SPOCK1, SPPL3, SPSB3, SQLE, SQOR, SQSTM1, SRI, SRP19, SRSF6, SRSF9, SSBP4, ST3GAL4, STAT1, STK10, STK4, STMN1, STS, STXBP1, STXBP2, SUMO1, SUPT4H1, SUSD6, SYNGR1, TADA2A, TAF15, TAF1B, TANGO2, TBC1D16, TCEAL3, TCEAL9, TCF12, TEAD3, TFE3, TFEB, TGFB2, TGFB3, TIMELESS, TIMM44, TIMM8A, TIMP1, TLE3, TLNRD1, TMCC1, TMCC2, TMEM11, TMEM65, TMPO, TMSB4X, TMT1A, TNFAIP3, TNFRSF1A, TNFRSF25, TNFSF10, TNFSF9, TNK2, TNS3, TOB1, TOMM34, TOP2A, TP53BP2, TPD52, TPI1, TPM2, TPR, TRAF3, TRAF4, TREX1, TRIB1, TRIM27, TRIM32, TRMT10B, TRMT1L, TRNT1, TSC22D3, TSPO, TTLL4, TXNDC15, TYMS, UBA52, UBE2B, UBE2C, UBE2D1, UBE2L6, UBE2M, UBN1, UBR5, UCK2, UGCG, ULK4, UNC119, UNG, UPP1, UQCRB, UQCRC2, UROS, USF1, USP22, VAX1, VBP1, VDAC3, VEGFA, VWF, WASHC4, WEE1, WLS, XPO1, XRCC2, YAF2, YIPF2, YIPF5, ZBTB20, ZBTB21, ZBTB48, ZCCHC10, ZFAND6, ZFP36L1, ZFP36L2, ZFTA, ZFYVE27, ZFYVE9, ZIC1, ZNF112, ZNF136, ZNF177, ZNF274, ZNF286A, ZNF440, ZNF565, ZNF567, ZNF593, ZNF621, ZNF697, ZNF766, ZNF85

Column: NIHMS882515-supplement-Supp_Table_4.xlsx-GSEA_Genesets_Analyzed-NDUFB4
Caption: to annotate differentially enriched biological pathways (Fig. 2b, c, Extended Data Fig. 4, and **Supplementary Table 4a–f**)
Genes (850): A1BG, AAAS, ABI2, ACBD4, ACO2, ACSL3, ACTN4, ACTR8, ADAMTS15, ADM, AGL, AHI1, AIF1L, AKR7A2, AKT1, ALAS1, ALDH18A1, ALDOA, AMOT, AMT, ANG, ANGPTL4, ANKRA2, ANKRD39, AP1G2, AP2M1, AP3S1, APEX1, APOC1, APOO, APPL1, AQP6, ARAP2, ARHGDIB, ARHGEF18, ARHGEF2, ARID5B, ARPC1B, ARPC2, ARPC4, ATAD2B, ATF4, ATG3, ATG4A, ATM, ATN1, ATP1B2, ATP1B3, ATP5MK, ATP5PB, ATP6V1C1, ATP6V1C2, ATRX, AUH, AURKA, BAG6, BAX, BCAT1, BCLAF1, BDH1, BEX4, BIRC3, BLTP2, BRAF, BRCA1, BRD3OS, BRSK2, BUB1B, BUB3, BZW1, C2orf42, C9orf85, CALD1, CALM2, CAMTA1, CAPG, CAPNS1, CAVIN1, CBR1, CCDC138, CCDC77, CCM2, CCN2, CCNE2, CCNF, CCNG1, CCNH, CCNT1, CCPG1, CCT2, CD200, CD47, CD81, CDC27, CDC42EP3, CDC6, CDCA4, CDH13, CDK1, CDK10, CDK2, CDK4, CDK6, CDK7, CDKL5, CDKN1B, CDKN2A, CDKN2D, CENPC, CENPF, CEP250, CEP57, CERK, CHRNB1, CHST2, CHST3, CLDND1, CLEC2D, CLIC1, CLIC4, CLIP2, CLMN, CLTC, CNIH3, COBLL1, COG4, COG7, COL18A1, COL3A1, COL4A6, COLGALT1, COPZ1, COX15, COX4I1, COX5B, CPE, CRACDL, CREB5, CRELD1, CRIM1, CRIP1, CRKL, CRTAP, CSNK1D, CSNK1G2, CTDSPL, CTPS1, CTSD, CUTA, CXXC4, CYB5A, CYBRD1, CYFIP1, CYP27B1, DCAKD, DCTN3, DCUN1D3, DDIT4, DDX18, DDX25, DDX52, DEPDC1, DFFB, DGKE, DHX37, DKC1, DNAJB4, DNAJB6, DNAJC10, DNER, DNLZ, DOCK6, DOHH, DOK4, DPYD, DPYSL2, DSTN, DTYMK, DUSP1, DUSP3, DUSP5, DUSP6, DUSP7, DYNC2I1, DYRK2, E2F4, EEA1, EED, EEF1E1, EEIG1, EFR3B, EGR2, EHD3, EID1, EIF4G2, EIF4G3, ELL, ELOVL2, EMP1, ENG, ENO3, EP300, EPB41L4B, EPOR, EPRS1, EPS8, ERBB3, ERCC3, ERCC6L, ERLIN1, ERP29, ESPL1, ESPN, ETFA, EXOSC5, FABP7, FAM110C, FAM163A, FARP1, FBN2, FBP1, FBXO32, FBXO4, FBXW7, FCHSD2, FEN1, FERMT2, FGFR1, FGFR4, FICD, FKBP11, FLNA, FNDC3A, FOSB, FOXC1, FOXD3, FRG1, FST, FUT8, FYCO1, FYN, FZR1, GABPA, GABRB3, GADD45A, GALE, GARRE1, GART, GAS6, GCH1, GCLC, GCNT2, GEMIN8, GLA, GLRX, GLUD1, GMPS, GNAI1, GNAQ, GNG10, GNG11, GNPDA1, GOLGA5, GPC6, GPR160, GPR21, GPX7, GRHPR, GRIK2, GSE1, GSPT1, GSTO1, GSTZ1, GTF2B, GTF2F2, GTF3C2, GYG2, H1-2, HABP4, HADH, HADHB, HAND2, HBEGF, HCFC1R1, HCLS1, HDAC1, HDAC3, HEATR5A, HELLS, HEMK1, HERC5, HERPUD1, HIBCH, HIP1R, HIPK2, HLA-DRA, HMGA1, HNMT, HNRNPA1, HNRNPU, HPRT1, HPS4, HPSE, HSP90AB1, HSP90B1, HSPA5, HTRA1, HTT, HYAL2, ICAM3, ID2, IDH1, IDH3B, IER3IP1, IFI30, IFIH1, IFITM1, IFITM2, IFRD1, IGF2BP3, IGF2R, IGFBP4, IGFBP5, IK, IL11RA, IL27RA, IL6R, IL6ST, ILF3, IMMP2L, INAVA, INCENP, INHA, INPP1, ISL2, ISYNA1, ITGA5, ITGB3BP, ITM2B, ITPA, JAG1, JAK2, JMJD1C, JMY, JOSD1, JUND, KAT2B, KAT6B, KAT7, KCNH2, KCNMB3, KCNQ5, KCTD10, KDM3A, KEL, KIF18B, KIF1C, KIF5A, KIT, KLHL2, KLHL23, KLHL7, KPNA3, KPNB1, KRAS, LAGE3, LAMTOR4, LASP1, LDLRAD4, LETMD1, LIMS2, LITAF, LIX1, LMAN2L, LMO4, LNPK, LOX, LRP2, LRP4, LRRC8B, LRRFIP1, LSS, LTBP1, LYN, MAF1, MAN2A2, MAN2B2, MAP1LC3A, MAP2K1, MAP2K3, MAP2K4, MAP3K11, MAPK13, MAPK3, MARCKS, MAT2B, MBIP, MCF2L, MCM10, MCM2, MCM3AP, MCM6, MCUB, MDC1, MDP1, MED18, MEF2C, MEGF9, MELK, METTL9, MFAP2, MIB2, MICAL2, MIX23, MKI67, MLXIP, MLYCD, MMP2, MNAT1, MOG, MPDU1, MPHOSPH6, MPP1, MRPL10, MRPL12, MRPL3, MRPL34, MRPL9, MRPS18A, MRPS35, MRTFA, MSN, MT1E, MTCH1, MTCH2, MTUS1, MX1, MYBL1, MYBL2, MYCBP2, MYO10, N4BP2, NAP1L3, NASP, NCAPH2, NCBP3, NCSTN, NDUFA7, NDUFS3, NECTIN2, NEK2, NEU3, NFATC2, NFIX, NFKBIZ, NFYA, NHSL1, NIF3L1, NKX2-2, NME1, NMI, NMT1, NOAZFP, NOLC1, NOP56, NOTCH1, NPR3, NR2F1, NR5A2, NRCAM, NRP1, NSFL1C, NSUN5, NT5DC2, NUDT1, NUDT15, NUDT5, NUP153, NUP210, NUP35, NVL, OAS1, ORAI1, ORC1, ORC5, OSBP, OSGIN2, OSMR, OTUD4, OXA1L, P2RX7, P2RY1, P3H4, P4HA1, PAIP2B, PAK1, PALB2, PANK3, PAQR7, PARD3, PBX2, PBX3, PCCB, PCMTD2, PDCD4, PDE4B, PDE6B, PDIA5, PDLIM1, PDPK1, PDS5A, PDS5B, PELO, PER2, PES1, PEX11G, PEX19, PFKFB2, PFN1, PGBD1, PGD, PGGHG, PHACTR3, PHF12, PHF5A, PIM1, PIN1, PITPNA, PKD1, PKM, PLAT, PLD2, PLEC, PLEK2, PLEKHA5, PLEKHF2, PLIN2, PLIN3, PLLP, PLSCR1, PLTP, PLXNB1, PLXND1, PMEPA1, PML, PMS2, POC1B, POLA2, POLD3, POLH, POLR2A, POLR2E, POLR3K, POLRMT, POMT1, POT1, PPA1, PPAT, PPIG, PPM1M, PPP1R12A, PPP1R2, PPP2CA, PPP2R5C, PPP3CB, PPP5C, PPP6R2, PRAME, PRC1, PRICKLE1, PRKAB2, PRKACB, PRKAR2B, PRKCA, PRKDC, PRSS21, PRTG, PSEN2, PSMA6, PSMB10, PSMB4, PSMB7, PSMC5, PSMD1, PSMD11, PSMD5, PSMD6, PSMD8, PSMD9, PTGDS, PTGES3, PTGFRN, PTK2B, PTP4A3, PTPRG, PURA, PXN, RAB27A, RAB34, RAB3A, RAB5A, RAB6B, RAB9A, RACK1, RAD17, RAD51, RAD54B, RAD54L, RANBP3, RAP2A, RARA, RASA1, RASSF1, RBFOX2, RBM3, RBM33, RBM39, RBM7, RBM8A, RBMS1, RBPJ, RCAN1, REPS2, RHEB, RHOB, RIN3, RNASEH2A, RNF144B, RNF19A, RNGTT, RPAIN, RPL13, RPL14, RPL18, RPL24, RPL35, RPL7A, RPS18, RPS20, RPS21, RPS23, RPS27A, RPS4X, RPS6KA5, RRAGD, RTN2, RUFY3, S100B, SACS, SALL2, SAMM50, SAP18, SAT1, SAXO6, SCAMP5, SDC3, SDCBP, SDF2L1, SEC11C, SEC61B, SENP2, SERP1, SERPINA3, SERPINA5, SERTAD2, SF3B3, SF3B6, SH3GL3, SHCBP1, SIK3, SIPA1L1, SKAP2, SKP1, SLC11A2, SLC25A29, SLC27A2, SLC35A1, SLC35A3, SLC37A4, SLC39A8, SLC44A2, SLC45A4, SLC52A2, SLC6A6, SLC7A2, SLC9A8, SLF1, SLPI, SMAD3, SMARCD3, SMC1A, SMC3, SMCO4, SMOX, SMUG1, SNAI1, SNAPC5, SNRPA1, SNRPB2, SNRPD3, SNTB1, SNURF, SOD1, SORL1, SOS1, SOX2, SPAG5, SPATS2L, SPCS1, SPINT1, SPRING1, SRC, SRP9, SRPK1, SRPRA, SRPX, SRSF1, SRSF11, SRSF2, SSPN, SSU72, ST3GAL5, STAT3, STAT5B, STEAP1, STK38, STMN1, STRN4, STT3A, SUMF1, SUPT4H1, SYNGR1, SYS1, TADA2B, TAF1A, TAF5, TAMM41, TANK, TBC1D2B, TBC1D31, TBCC, TBCE, TBL1X, TCEAL1, TCEAL4, TCEAL9, TCF4, TCF7L2, TCFL5, TFRC, TGFBR1, TGFBR2, TGFBR3, THAP1, THBS1, THBS2, THUMPD1, TIMM10, TIMM10B, TIMM13, TIMM17A, TLE1, TMBIM4, TMED10, TMEM123, TMEM131, TMEM158, TMEM165, TMEM259, TMEM53, TMEM64, TMEM8B, TMSB15A, TMX4, TNFAIP3, TNS1, TOMM40, TOP1MT, TP53, TP53BP1, TP53INP1, TP53RK, TP73, TPM1, TPM4, TPPP, TPR, TPX2, TRAF3, TRAF5, TRAPPC2L, TRERF1, TRIB3, TRIM16, TRIM23, TRIM8, TRIO, TRIOBP, TRIP10, TRO, TRPV1, TSC1, TSC22D4, TSPAN3, TSPAN7, TSPAN8, TSPO, TTC23, TUBA4A, TUBGCP6, TWF1, TXNIP, TYMP, TYMS, UBALD1, UBE2C, UBE2D2, UBE2I, UBE2N, UBQLN2, UPF1, UQCRC1, USP33, UTP18, VAMP1, VDR, VKORC1, VPS13A, VPS4B, VRK1, WARS1, WBP1L, WHAMM, WIPI1, XBP1, XRRA1, YBX3, YKT6, YWHAZ, ZBTB10, ZMYND11, ZNF174, ZNF227, ZNF410, ZNF431, ZNF454, ZNF471, ZNF91, ZNRF2, ZYX
